Paper: PMC5030291
Source: Rummagene, which extracts columns of genes from supplementary tables. Genes are given as human symbols even where the study used another organism, and not in the table's order.

Column: Table1.DOCX-0-target_gene
Caption: Software (Palo Alto, CA, USA) or as described elsewhere (Wang et al., 2013; Table **S1**)  Click here for additional data file
Genes (6): FADD, GAPDH, TRADD, TNFSF10, TNFRSF1A, ADAM17
